Source: Rummagene, which extracts columns of genes from supplementary tables. Genes are given as human symbols even where the study used another organism, and not in the table's order.

Genes (10): CCL2, HGF, CCL11, NGF, IL10, IL31, IL6, LIF, CSF2, CXCL10
Column: 41598_2025_86637_MOESM1_ESM.xlsx-Table_S1-Additional_file_1_RT-qPCR_primers

Paper: PMC11923054
